Paper: PMC11848190 (part 1 of 4)
Gene lists read by software from the paper's tables and supplementary files (Rummagene). Names were converted to human gene symbols, whatever the organism studied; row order is not kept.

Column: ALZ-21-e14504-s003.xlsx-PNN_genes-PNN_components
Genes (26): NCAN, TNR, ACAN, BCAN, VCAN, FGF2, HAS3, NETO1, HAPLN1, PTN, HAPLN4, SST, SEMA3B, MDK, PLXNA1, OTX2, PVALB, PLXNA3, PLXNA2, HAS1, SEMA3A, NETO2, PLXNA4, PTPRZ1, CD44, HAS2

Column: ALZ-21-e14504-s003.xlsx-PNN_genes-Synthesis_chondroitin_sulfates
Genes (10): XYLT1, CHPF, CHSY1, B3GALT2, XYLT2, B4GALT1, CHSY3, CSGALNACT2, CSGALNACT1, B3GAT1

Column: ALZ-21-e14504-s003.xlsx-PNN_genes-Sulfation_chondroitin_sulfates
Genes (5): CHST7, CHST15, CHST3, PXYLP1, UST

Column: ALZ-21-e14504-s003.xlsx-PNN_genes-Degradation
Genes (19): MMP9, HYAL3, ADAMTS8, ADAMTS3, ADAMTS2, HYAL1, ADAMTS12, ADAMTS15, ADAMTS9, HYAL2, ADAMTS4, ADAMTS1, ADAMTS5, HYAL4, ADAMTS20, ADAMTS6, ADAMTS7, MMP2, SPAM1

Column: ALZ-21-e14504-s003.xlsx-Microglia_signatures-Age
Genes (188): VWCE, ASAP3, NAALADL2, NFIX, LTBP2, HOOK1, NFE2L3, DOCK1, LZTS2, CALHM2, RIC3, TXNRD3, HEATR4, CPAMD8, TAC3, ARL4C, IRF4, HLA-DMB, NRP2, TNFRSF14, GBP2, P2RX1, CHST13, TNFAIP2, ACAP1, GSAP, CACNA1F, TPBG, FAM168A, RBPJ, MCTP1, PTK6, PRKCZ, RBP7, OBSL1, SLC2A10, TMCO6, MT1X, MT-ATP6, MYO1D, ENPP4, ZNF391, ZNF660, SEMA4A, STARD13, NXF3, DDHD2, PPT2, SNAPC1, FPR3, CCDC85C, TMEM26, NFIA, TGFBI, PSTPIP1, SOX13, PCDHGA8, DOCK5, SCML1, PPIL3, CHML, ADGRB3, SULT1C4, MT-ND4, PGM1, ACCS, LTBP3, B3GALNT1, PTK7, GPR155, PTPN22, ADAMTS15, UGCG, CLEC5A, AIM2, FOXP1, CYP4V2, TDRD15, FRMD4B, FBXO16, PCDHGB3, GPRC5C, VENTX, ARAP2, CPNE8, ESR1, SLC4A8, NLGN2, CES3, PCDHGA6, TEC, NRP1, GAS2L2, CD163, IGF2R, TVP23A, RNF144B, PCDHGA4, TRPS1, SMARCD3, NDST1, BAHCC1, KDM3A, EMP2, PARP3, USP43, ZNF804A, NME8, RHOBTB3, TBC1D10C, ALOX15B, CRACR2B, TMEM204, AGAP2, GALNT6, EPS15, ABI3BP, PCDHGB2, ADAM21, PBX3, CLIC2, CERS1, SPON1, SARM1, PLEKHG3, PTH2R, ST6GALNAC2, VEGFA, CFI, SH3PXD2A, PCDHGA2, PPP1R3C, SPATS2L, ROBO4, IL15, HOXB2, PCDHGA5, THRB, PLXNC1, CLEC2B, CDH3, GCNT4, TNIP3, PMFBP1, SULT1A1, KCNN4, B3GNT7, RUNX3, CRTC3, TMEM65, TFAP4, MEGF9, DMKN, PPP1R1C, CXCR4, HOXB7, PATL2, SLC5A5, PCDHGB4, AHNAK, PNMA6A, MS4A4A, CYP27A1, MT-ATP8, DUSP22, CEACAM1, MS4A6A, SPATA9, GBP5, SLC9A7, ENTREP1, GGT1, IQGAP1, CCDC149, APOL3, GNG12, DDO, A1BG, TMEM71, GPR141, ZNF334, ADGRG6, ADGRA3, GYPE, UACA, ATP2B4, TCF4, PCDHGA7

Column: ALZ-21-e14504-s003.xlsx-Microglia_signatures-Unnamed_1
Genes (330): SHANK3, MAP1A, SERPINF1, H1-1, ARID3A, NFAM1, GPCPD1, NEFH, COTL1, ARAP3, MOV10L1, GLO1, ZNF536, CCDC182, ATP2B2, SLC12A4, PARP16, TADA3, ABR, NRXN1, DLC1, LIPA, PLPP7, CD53, TLR10, GPN3, ZSWIM8, PEX6, PLEK, RASSF10, NCKAP1, ILDR2, CCM2L, KANK2, GNAS, MCF2L, NEFL, CLEC17A, NACC1, CRACD, FGF1, CORO1A, MLC1, MEIS1, CCAR2, MED12L, LPAR1, SLC16A8, RHOXF1, EPB41, MLIP, KCNB1, RIMS1, TMEM200C, GFPT2, APBB1IP, E2F4, PDPN, LIX1, ADAM17, EDC4, PSD3, PLPPR4, PRPH2, FGL1, DLG4, PPP2R2C, ASS1, CDH12, ROBO2, TARS1, PRICKLE2, KALRN, PDLIM7, BCAS1, CHTF8, NAP1L1, ERICH5, INPPL1, RBM19, CACNA1D, ETS1, PIH1D1, ALDH16A1, HSPB8, SELENOW, CACNB2, CAMSAP1, SIRT7, ARL6IP5, PFN1, ZCCHC2, SAMSN1, SEMA3C, CBFB, ARPC1B, LPIN2, CROCC, TRPM4, NTRK2, PLSCR4, NEGR1, ME2, C2, CKB, TANC1, MSLN, KLRD1, CDH19, CYP4F11, ZBTB8B, IST1, CIMIP2B, VSTM2A, CD180, HTRA1, CAMK1, LPAR5, PKN1, PLVAP, IKZF3, ACP2, CAMTA2, MST1R, QRFP, STAG3, TSR2, LY6K, ARPC1A, HGS, IPCEF1, CCT5, DPP9, ATF7IP2, PTPRD, MADD, KIAA1549L, FTL, GCNA, KCNA2, TMEM132B, ADGRE5, GLYR1, RASAL2, ARHGEF17, LRIG1, SELENBP1, MAP2, TLN1, MTCL3, ZNF418, CTLA4, MFSD6, MILR1, GTF2I, OLFM1, PINLYP, PHGDH, CCT3, CTNNA2, MRC2, UPF1, LAT2, P2RY12, MEA1, RBM10, ALAS1, EIF5A2, PRRT3, CHL1, TES, IL6R, SIRT2, PRRG4, E2F6, COLGALT1, CNKSR3, PNPO, SHMT2, PLPP1, PLP1, TLN2, LRRC7, ICAM3, LONRF2, PDZD4, CNPY4, BRINP2, VDAC1, DENND4B, HECW1, RASGEF1C, EMILIN1, RIMS2, CAP1, PTBP1, EFEMP2, CNPY3, ZNF454, CNTNAP4, GPSM1, TFPI, PAQR5, STXBP2, CHST1, CFD, FAM81A, IL18BP, HBA1, LASP1, AARS1, CNN3, LILRA4, MIGA2, APBA2, U2AF2, FSTL5, SNTG1, AFAP1, RGS10, MOBP, BROX, SH3GL2, KIF5A, FTCD, RNPEP, PAK3, KLHL33, MORN1, MEX3A, TLNRD1, CACNB4, TYK2, FAM13C, TAF6, KHSRP, ZNF385B, ACSL6, SRRT, DOT1L, PPP1CA, FAT3, ATG4B, GAK, TREML4, STK17A, PI4KB, GDI1, STEAP1, SCG3, DHRS9, CLIP2, PARP1, IRF9, FBXO17, ITGAL, SLC4A1, MAST3, UTP6, FUT1, CRACDL, SLC15A4, RASAL3, EVL, GPR17, SPTB, RPH3A, OLFML3, TELO2, POPDC1, HSPA4, PSAT1, DPYS, SLC1A2, CCDC89, SEMA7A, CFB, SNX3, PDZRN4, TRIM58, ALPK3, TBK1, ADAMTS4, MEIKIN, VASP, PPARG, APP, AGMAT, JPH3, GNAO1, ZIM2, IGF2BP3, CMYA5, GPR137B, HDAC5, GNB4, LAPTM4B, ZNF586, CECR2, PSMD8, RCN3, GET3, CPLX2, RILPL1, DHCR24, PPP2R2B, IFNGR1, FIGN, ADAM23, TEX30, MEF2C, HBA2, CSK, PRLHR, PGAM2, CYTH3, DNALI1, KIF5C, DSCAM, ARAF, CACNG4, ORMDL3, GAREM2, RHOBTB2, RGS7BP, RTTN, ACIN1, TMC7, JAKMIP2, NAA20

Column: ALZ-21-e14504-s003.xlsx-Microglia_signatures-DAM
Genes (200): CLEC7A, APBB2, DNAJC15, ANKRD16, CD300LD, CD52, ATP11C, FAM234A, LIN54, ARHGAP26, CTSB, ASPNAT, AXL, SSR4, CD22, ATP6V0C, MICAL3, PYHIN1, CST7, PEX16, S1PR1, CENPE, PDXK, MRPL28, CHST1, SIGLEC1, CDC42EP3, ITGAX, ELL2, CADM1, TCF19, NDUFV3, EGR1, MIER2, ADARB1, POGK, FTL, SSH1, KIAA1217, RRAS, RAMP1, NFS1, APOE, CPD, HAGHL, ATF3, KCNJ2, MAMDC2, BAIAP2L2, RAP2B, LZIC, CCL3, ITGA5, MBLAC2, DHX32, RTTN, RPS18, TTF2, TBCD, TTR, SPEG, NUP205, ARAP2, DHCR7, FRRS1, CD74, PYGL, LGALS3, CH25H, CD83, SLC1A2, SLC44A1, SPP1, APLP2, PHC1, SYNGR1, TPD52, IFIT1, XAF1, LMBRD2, CD34, NLRC5, MRPL27, APBB3, MICAL2, SCPEP1, P2RY2, TYROBP, SPARCL1, IL1B, WDR35, SIKE1, HIF1A, CEP83, DPCD, UPP2, SCD5, IGF1, SIAH2, ARRDC4, SULF2, NPC2, MYO1E, COX6A2, CRIP1, GUSB, CCDC88A, ECHS1, GLIPR1, NRGN, CPQ, PSAT1, ACACA, GNAS, PPAN, DPP7, RABL3, RINL, COPS9, NAGLU, SNX16, APRT, FXYD6, METTL15, AGO4, R3HCC1, SDC3, ILDR2, TMEM154, SIGLEC5, ST14, CAPG, DUSP3, TCEA2, LGI2, FGL2, TTF1, ST8SIA6, RPL23, IFIT2, HOMER1, COX6C, PGAP6, PKIB, GPNMB, FTH1, FAM20C, BOLA2, ACHE, NCEH1, CD63, CSF2RA, ERO1B, CDCA8, CTSZ, SLAMF9, ZC4H2, CSF1, GFUS, CYBB, TSPO, GNG12, TUBA1C, ZDHHC21, MIF, THBS1, LYZL4, BIRC5, CD9, SREBF2, LGALS3BP, ADCK1, PLD3, CRLF2, ADCK5, KIF5A, GOT1, GPR65, LPL, ASB10, FXYD5, EPM2A, ADAMTS1, UBA6, CCL4, IQGAP2, STIM2, SLC23A2, ENPP1, CXCL16, ABHD11, CDK10, TRIM32, FGGY, PYCR3, PARD6A, ENPP2, BIN3, SERPINE2, EGR2

Column: ALZ-21-e14504-s003.xlsx-Microglia_signatures-Unnamed_3
Genes (214): TUT1, PPP1R21, FHIP2B, FILIP1L, GORASP1, SNX29, MEX3B, CCR5, DGAT1, SNRPA1, YLPM1, S100A4, RBL1, CEP68, TAF1D, CHD9, MAP3K12, TGM2, CEBPD, TFDP2, DTWD1, RAPGEF5, GP9, OCEL1, IGHMBP2, GGTA1, E2F3, NSUN6, BEND6, AK3, OVCA2, RASGRP4, LIFR, CRTC1, MRPL37, RB1CC1, RNF138, LRATD2, BCL7A, STAMBPL1, ZHX3, MYO18B, FIZ1, TRMT10C, GTF2F2, RPAP2, KPNA1, KDM6B, SP4, CALHM6, MTF1, MEX3D, TAGAP, KLHDC8B, DCUN1D3, IPPK, HPS3, GIMAP6, SMPD2, CHD6, TET1, LIPE, FAM161B, PPFIBP2, MTSS1, ECSCR, GRAP, STAB1, ETS1, RMND5B, TEX10, DDX49, TMEM119, HS6ST1, GRPEL2, TEAD3, RGL1, SELENOI, KLF7, RWDD3, RBMX, LARP7, GGT5, ARHGEF10L, CSPP1, DYNC2I1, F13A1, CAMKK1, TADA2B, JMJD6, IL7R, KIF13A, NDUFAF1, PLXNA4, SLC35D1, KCNIP3, TRNT1, MED12L, KCNK12, CCL24, MOAP1, CRIM1, RNF185, SH3BP5, MRC1, TRIM11, ROGDI, ZXDB, RDH13, ENTR1, LSM11, WDR5B, FUT4, ELP4, EEF1AKMT2, STARD9, CRYBB1, SLC5A6, PDLIM5, NARS2, FBXO34, SLC31A2, GAN, ACADS, GNB4, PTPN9, PCYOX1L, TPPP, FAM110A, SPATA7, DTX2, TERF1, SNTA1, SPATA24, CNOT9, PLD2, QPCTL, BANP, FBXO32, SZT2, ATG16L1, KLHL23, PRIMPOL, NKRF, TOGARAM1, SSBP3, ITGA4, BRCA2, RBM7, ARHGAP19, KDM6A, IKZF5, SLC39A13, MYO1B, C1RL, MTX3, BCL9, KLF2, DDX10, CRYBA4, ACVR2B, PIGZ, MRPL44, UTP25, EVA1A, MDM4, RCAN2, ALKBH8, ORC5, CBY1, STIMATE, MTM1, HLF, DCUN1D2, EEF2K, NUDCD2, CDC14B, CCDC77, RPAP3, SLCO4A1, SDCCAG8, MRM2, GBP7, ARL10, TMEM44, NUDT22, POP5, ZFYVE28, IER3, LRBA, GPAM, INPP5E, MEX3A, TWNK, USP24, COQ3, NCOA2, HELZ, DAPP1, ARHGAP18, RASSF1, STAM, DBP, FAM199X, GATAD2B, TSPAN9, GOLIM4, FYCO1, PLD1, KCTD3, SETD1B, GNL3L, ZW10, CASS4

Column: ALZ-21-e14504-s003.xlsx-Microglia_signatures-MGnD
Genes (25): CXCR4, ARG1, LILRB4, LGALS3, GPNMB, MSR1, ALCAM, CXCL16, TLR2, SPP1, APOE, GAS7, CCRL2, CSF1, CCL2, CFP, CXCL10, CYBB, LAG3, SIGLEC1, CLEC7A, GPX3, MYOF, ITGAX, AXL

Column: ALZ-21-e14504-s003.xlsx-Microglia_signatures-Unnamed_5
Genes (65): CCR5, MEF2A, SCAMP5, INPP4B, PMEPA1, CX3CR1, CTTNBP2NL, NFKB1, CSF1R, PLA2G15, MERTK, ITGA6, EGR1, NR3C1, MAFB, GTF2H2, KCTD12, LTC4S, RAB3IL1, HEXB, IL10RA, ST3GAL6, CRYBB1, RHOB, PLXDC2, NUAK1, BASP1, GOLM1, TJP1, ATP8A2, CXXC5, LRRC3, TGFB1, NRIP1, TMEM119, JUN, TGFBR2, ABI3, IL10RB, F11R, P2RY13, P2RY12, SLC2A5, HPGDS, RAP1GDS1, ADGRG1, RGMB, FSCN1, OPHN1, SALL1, FGD2, BIN1, IL21R, CMKLR1, LAIR1, CKB, CST3, TGFBR1, PDE3B, ARHGAP5, OLFML3, GPR34, ABCC3, USP2, SLCO2B1

Column: ALZ-21-e14504-s003.xlsx-Microglia_signatures-ARM
Genes (14): CST7, CTSB, TREM2, TYROBP, SPP1, ITGAX, APLP2, CTSD, DKK2, GPNMB, PLD3, LPL, APOE, CD74

Column: ALZ-21-e14504-s003.xlsx-Microglia_signatures-IRM_Injury
Genes (128): STAT2, RPS12, RPL29, ZBP1, TPT1, RPL34, CTSL, SELENOW, RPS18, RPL13, PARP14, RPS14, RPS19, RPL21, RPL15, TAP1, RPS25, RPLP2, IFIT1, RPL23A, PYHIN1, RPS5, APOE, RPS2, ISG15, RPS27A, RPL22L1, MX1, USP18, CTSB, RPL41, RPL30, FGL2, LGALS3BP, CXCL10, TOR3A, RPL27, CD52, CST7, XAF1, RPL10A, RPL36, CCL5, RPL24, RPS23, IRF7, FAU, MNDA, AXL, RPL37A, RPL38, FTH1, GNAS, TSPO, IFIT3, PSME1, LY6S, RPLP0, RACK1, RPL9, CD83, STAT1, SPP1, CXCL13, RPL35A, RPL31, RPSA, UBA52, CCL3, RPL6, RPL28, RPS15, RPL35, RPL17, RPL27A, CCL4, WDR89, GRN, LY6E, RPL23, B2M, GAPDH, LPL, RPL18, RPS7, IFITM3, CD63, RPL36A, RPS17, RPL39, RSAD2, RPS10, FTL, RPS21, RPS24, RPL18A, RPS13, CH25H, RPS11, BST2, RPL12, RPL19, RPL32, RPL7A, RPS29, RPS20, RPL26, RPS15A, CTSZ, CCL2, CD72, APOC1, SP100, RPL37, RPS16, RPL22, NPC2, MIF, RPS28, RTP4, RPS8, IFIT2, RPS6, RPS27, CXCL16, SDC3, RPS26, RPL13A

Column: ALZ-21-e14504-s003.xlsx-Microglia_signatures-Unnamed_9
Genes (41): RNASE4, VSIR, CAMK2N1, INKA1, CALM2, IVNS1ABP, SOX4, GPR34, F11R, RHOB, SUSD3, ECSCR, SLC2A5, TMEM119, NRIP1, CMTM6, GLUL, YWHAH, LRBA, TUBA1A, CD164, TGFBR1, ADRB2, HPGD, STING1, CX3CR1, RGS2, CST3, TSPAN13, ABI3, BIN2, JUN, P2RY12, ELMO1, GOLM1, SELPLG, JUND, FSCN1, PTGS1, P2RY13, GFM2

Column: ALZ-21-e14504-s003.xlsx-Microglia_signatures-LDAM
Genes (352): PJA2, NXT2, ANXA7, ALDH4A1, TJP2, AVL9, RAP1B, PSMA6, ATG3, HADH, GDI2, STARD7, MORF4L1, PPP3R1, MTCH1, CHMP2B, CAMK1, PARP12, SLC25A5, UBE2J1, SUMO3, CDC42, RAB31, MSN, PPP2R5C, FBLIM1, RAB11A, ARF3, NEK6, PSMA1, VCP, VPS29, DNM2, CAPZB, PRKAR1A, JAK1, VWA5A, VPS4B, SERP1, ARHGAP31, PEX7, H3-3A, HIF1A, PRKACB, PAIP2, AP1S2, ABR, WDFY4, MYL12A, UQCRC1, CD2AP, SPG11, SLC25A4, CNDP2, TDRD7, HNRNPK, PIP4K2A, SELENOP, OXCT1, RAB11FIP5, UGP2, PRDX2, MAP2K1, ATXN10, CNBP, RCAN3, MAP1LC3B, IPMK, SPAG9, PLD3, TIMP2, EIF4G2, PSPC1, NECAP2, PEBP1, MBNL1, ITCH, MAN2A1, PITPNA, EIF5A2, YWHAQ, PFKFB3, PAK2, HSD17B4, HIBADH, ANK2, PLIN3, HCFC1, BFSP1, EFEMP2, CD22, LGALS9, LYPLA1, PRDX5, RPE, MYH9, ANXA6, MTRR, YWHAB, ZFR, PLS3, ARHGAP19, ARPC5, ABCA9, NUP214, LAG3, SIRT2, CETN2, SKP1, SNAP29, YWHAZ, MCRIP1, OSTF1, ISOC1, TPP1, BNIP3, CRYZ, ANGPTL7, CAT, WDR1, CD63, CLDN25, AP1B1, PRPS2, NCOA2, ITPR3, CAPZA1, NPLOC4, ACADL, SKAP2, ARB2A, LRP11, GNG10, GHITM, FUNDC1, FCGRT, DYNLT3, UBQLN1, TOLLIP, ABCA2, CTSB, TEF, ARSG, SPTSSA, RAB6B, HADHB, ALDH3A2, ATP6V1A, PPP2CA, GM2A, MAN1C1, RENBP, ARRDC3, MOB1A, SLC13A4, LY9, PSMB2, ATP5F1C, VAMP7, PRDX1, ANKFY1, GPT2, HPRT1, SCD5, HSBP1, VAPA, CLNS1A, MED28, EEIG2, CLTC, WDR7, SUMO1, MAT2B, SNX10, INPP5D, RNF7, TUBA1A, ADD3, LDHB, CSTF2, RAB5B, NBL1, UBE2H, TNKS2, RAB18, CALM2, RASSF4, KPNA3, CTSA, PTGR2, GNPDA1, NUMA1, KCNJ13, PLEKHB2, SLC40A1, FAM174A, POLR2B, NUP133, IKBKG, FECH, AHCYL2, MYL12B, CD9, ANXA3, GLTP, MTPN, UBE2G1, RAPSN, RSU1, ADIPOR1, RAB2A, TLN1, FNDC3A, DSTN, IMMP1L, TEX2, SLC7A10, DAZAP2, S1PR1, MAG, ATP6V1C1, MDH1, TMOD3, ALDH2, USP22, CAD, SDCBP, OXR1, ACAP2, FIS1, CNP, PAFAH1B2, GNAI3, SMIM14, FNIP2, ARL5A, ATF2, RAC1, PRKCI, TPRG1L, HNRNPUL1, NDFIP1, FSCN1, SDHA, ADD1, ULK2, DOCK2, DOCK11, ACE, GNPDA2, PPP2R1B, RGS10, BZW1, TMEM9B, PPP1CB, FLNB, RAB8B, RNF187, UBE2D3, PPP1CA, ANXA5, GPD1L, CREG1, GAB1, ATP6V1G1, LYPD6, CTSS, VPS35, ODC1, COMMD10, LAMP1, FBXW11, CRYBB1, CNOT1, USP8, SPG21, SDHD, PSAT1, ADGRE1, VAMP3, DDB1, AKR1A1, ACLY, KL, MPC1, BTBD7, SNAP23, CMTM6, TMEM65, RBBP4, PRDX3, HP1BP3, SLC25A39, RAB32, GABARAPL2, SDK1, SULF1, ABCC3, EIF5A, GALK2, KCNJ9, TNFAIP2, PAICS, COPA, MLEC, ABHD4, GSTO1, TGFA, UBA1, ASB13, CAB39, NPL, MIMS2, CYFIP1, PCMTD2, SGPL1, DHRS1, GBE1, MFF, PHYHD1, IFIH1, NSF, RNF5, TBC1D8, ANKRD13A, SCP2, ATP6V0D1, RCBTB2, TMEM8B, GFPT1, DPYSL2, RPS3, GOSR2, VDAC2, IDH3A, TLE1, ABHD17C, HDHD2, BRK1, NUCKS1, CHCHD2, CAPZA2, RBL2, MROH1, ADI1, PDE2A, LIPH, UAP1L1, SLC38A3, UBL3, BNIP3L, SUCLG2

Column: ALZ-21-e14504-s003.xlsx-Microglia_signatures-Unnamed_12
Genes (256): ZW10, SFI1, KMT2A, PADI4, GADD45G, BACH2, MACF1, EIF4ENIF1, EIF3A, MIIP, PDGFA, SAFB2, PGLYRP1, ZBTB20, HAGHL, PHIP, USP34, ATAT1, THBS2, RICTOR, FUS, TTC14, HGH1, NSD1, SLC25A37, IFFO1, BHLHE41, HTRA3, PEAR1, IFITM3, CHD9, SPEN, TMEM179B, ACVR2B, HNRNPH1, ARHGEF12, RSAD2, TRIP6, STING1, HDC, VASH1, XDH, DTYMK, CHD2, TRAF3IP3, EVL, CSF2RA, VPS13D, RNF215, NAV2, BRF1, REEP4, CHST7, INSR, STX5, RGL2, RAB24, HNRNPH3, KLF4, SPPL2B, PPOX, ZFP69, DIDO1, GAB2, WNK4, KLF2, MAP4K4, RBM25, CD44, TRAK2, TRIM26, LIME1, FGD3, SNX29, ACRBP, SLC16A6, CDK5R1, CCNL2, CD52, SUGP2, KLF7, IL2RG, ADAMTS10, CCNT2, MAU2, CITED2, AXL, CDK13, ARHGAP30, ZFP36, TMEM176A, GAL3ST4, PAXBP1, SETD5, THOC2, CHD7, SLK, RAMP1, DDX5, EPC1, ADAMTS16, CDKN1A, JMY, RASGRP4, HDAC10, VAMP1, PRPF38B, SMG1, ASH1L, CYP27A1, SYT6, FLT1, MKI67, DDX60, CD72, APC, RIPOR2, LUC7L3, KLHDC8B, LILRB4, ZBTB48, ADAM8, HDGFL2, RPS6KB1, TNIP2, ZRSR2, GP9, BHLHE40, SREK1, SH3PXD2A, KMT2C, HCAR2, ZCCHC7, NIPBL, ATRX, KCTD10, UTRN, APBB3, SAMD9L, IL10RA, CYBB, PNISR, ATP8B2, CLK2, PVR, ZNF276, NRDC, PTGER4, GSK3B, COL27A1, FBXL20, MMP14, MGAT1, FNBP4, ROCK1, CX3CR1, IGFBP4, DDX31, DST, ZDHHC12, CDK11B, ANP32B, TGFBI, OAS3, CD74, ZC3H13, ZEB1, DOLPP1, BOD1L1, UBN2, LRRC45, SON, MYCBP2, CCDC142, PTCHD1, WSB1, MAP2K7, KCNA3, GNA11, PDCD1, NUFIP2, HTATSF1, ADRB1, HNRNPDL, SLC39A7, PANK4, PLXNA4, CHST12, PLXNC1, LAT2, MYSM1, C3, CCDC134, GPR183, ANO7, IL7R, TMF1, PCM1, SLC2A6, TRIM41, CCDC88A, ULK3, MYO5A, HERC1, PDE1B, NOS1AP, LYL1, IRF7, TET2, GOLGA4, ARHGAP11A, CXCL13, RPS6KB2, MAP4, SAP130, SLC20A1, SLC35E2B, CLEC7A, RASA4, TNRC6B, NOL8, WDR83, GIGYF1, ANKRD11, RANBP6, SNRNP70, DHX9, NXF1, INKA1, INO80D, KLRD1, TMEM176B, CHUK, ZGPAT, LPAR6, IFIT1, TCIRG1, JRKL, CH25H, BAZ2B, HYAL3, KMT2E, DDX6, E4F1, WNK1, ZFHX3, KMT2D, TET3, RFNG, NRP1, BPTF, HP, FAM193B, ADRB2, PRRC2C, TAOK1

Column: ALZ-21-e14504-s003.xlsx-Microglia_signatures-Xeno_HM
Genes (618): MNDA, FCGR3A, SETD2, PREX1, GPR183, ZEB2, ATM, MLEC, NAV3, SFMBT2, RBM25, ATP13A3, TCF12, TMPO, NRDC, CSF3R, SRGAP1, CPVL, ATP6V0B, PLD3, CBL, AP1B1, ADRB2, SEMA4D, KCTD12, MIS18BP1, RGS18, LBR, SELPLG, INPP5D, FLI1, ARHGEF6, LAPTM4A, LMAN1, SFPQ, PNISR, UBXN4, ROCK1, CD46, NPC1, RPN2, NME3, CENPC, NIPBL, MIA3, LRRC4, SEC62, IL13RA1, NKTR, MTUS1, RESF1, AKAP9, FEZ2, PRRC2B, ZFYVE16, USP15, TLN2, CNPY3, APBB1IP, BAZ2B, PTTG1IP, PAK2, XRCC5, TMT1A, SPCS3, TAX1BP1, BDP1, C1QA, AFF1, PCED1B, SCAF11, USP53, FNBP1L, GLIPR1, LPAR6, ATF6B, JMJD1C, ABHD3, HPS3, CHD7, MAML3, DGKZ, LUC7L3, AIG1, FAM133B, A2M, FIRRM, BLNK, TGFB1, NSD3, MCF2L2, SIPA1L2, BIN2, SEL1L, CD164, CD81, MTDH, TBC1D9, LY86, PMEPA1, KANSL1, PAXBP1, GAL3ST4, PDIA6, SPCS2, SRSF1, ZNF708, TMEM119, TLE4, VASH1, SRSF7, PPP3CA, MAP4K4, EZR, TRIM38, CD86, VPS13C, PNN, SETX, CKB, ELF2, DDX46, EIF4G3, ERP29, SMC5, CYFIP1, ZNF280D, TUT4, MESD, TBC1D5, HNRNPH1, SLC39A10, LYST, ADAM28, EMB, TNFSF10, CCPG1, TMEM50A, ZNF721, DOCK4, FMNL3, MAML1, SSR1, NRIP1, ZNF302, ZNF292, NDFIP1, HPGDS, ZNF148, ITGB1, ANKRD11, MED12L, GNPTAB, TGOLN2, DENND11, AKAP13, ARSG, DDX6, HNRNPA2B1, HTRA1, PCDH12, WDR74, OTULINL, NSD1, COPS6, LRRC8C, SPRED1, ST6GAL1, MAML2, ACTR2, JAG1, FZD2, PRP4K, AOAH, PKN2, IL6R, GAB3, POGZ, TMBIM6, MBD4, FRMD4B, EVL, PRKDC, CLSTN1, ELK3, RIN2, SSR4, IRF2BP2, RNASET2, YIPF4, MOB1B, TMED4, SF3B1, DIP2B, ATP2B1, PPT1, P3H2, HP1BP3, DDOST, ZFC3H1, TNRC6B, KDELR2, CCR1, SRRM1, CPED1, SIGLEC8, PRKCA, VPS35, SP100, SYK, GPR34, ITM2C, PALD1, RRBP1, SUCNR1, TSPAN3, TRAM1, SERINC3, SYT6, DPP7, FOLR2, CD99, PDIA3, SERPINB6, FOXN3, PTPRE, TTC14, TPM1, CAP1, MPZL1, PARP1, MGST2, PAQR8, MKNK1, GOLGA4, IL6ST, PDCD6IP, PLD4, ZNF141, LST1, MBNL1, CNPY2, GSTM3, MYCBP2, KANK2, ACAP2, ASH1L, RBM39, SLF2, LEPROT, QSER1, RNF149, QKI, PRR14L, PSIP1, LPAR5, ARHGEF40, ACIN1, STAG2, PMP22, SUSD3, PTPRC, OLFML3, SENP6, GAK, AAK1, TLR1, CAPZB, GIMAP8, GOLGB1, MCF2L, MACF1, TRIM73, RYR1, ENG, JAK1, BOD1L1, ARHGAP12, PRMT2, NHLRC3, C1orf56, STAB1, CD300A, IRAG2, RTN3, EGFL7, ANKRD12, B3GNT5, ADGRG1, C1QB, MATR3, CD33, BMP2K, TMIGD2, ATRX, CHD9, AFF3, NCKAP1L, RNASE6, TMEM123, KLHL9, TLR10, CYSLTR1, AHCYL1, FILIP1L, SERPINF1, OCIAD1, UNC50, FNBP4, DIP2A, SIGLEC10, ADAP2, CMTR2, WLS, CCND1, GIMAP1, U2SURP, ATF7IP, ZMYND11, PLAT, SAMHD1, TM6SF1, ZNF638, NASP, SLCO2B1, TGFBR2, BAZ1B, CHD1, REEP5, C6orf89, NRP1, USP34, DAB2, IGSF21, WSB1, SESN3, CANX, CX3CR1, DIAPH2, SPEN, ABCC4, IFT74, ORMDL1, ATRAID, MMRN1, DNAJC10, WASF2, ABI2, SLC9A9, SCAMP2, DOCK2, PRDX4, HSP90B1, TUG1, CACNB4, M6PR, NAGA, FGL1, CTTNBP2, KDM7A, ARL6IP5, YWHAH, RBMX, ATP2C1, IKBKB, FSCN1, CST3, IVD, GATAD1, CYBA, SLC4A7, CYBB, SORL1, RSRP1, RCBTB2, DELE1, ARGLU1, HNRNPA3, KMT2A, POGLUT3, APLP2, CELF2, TLR4, MARCKS, ZFHX3, APPL2, SLC40A1, CSNK1A1, IGF1, CD4, TLN1, ZNRF2, OSBPL11, SLC43A2, MYO1F, ZNF652, PICALM, NCKAP5, RBM41, CD302, ZKSCAN1, PCM1, ME2, ARHGAP35, TLR6, ITPRIPL2, PTAFR, DIPK2A, ZNF655, KDELR1, MDM4, DAAM1, MAF, EID1, TRAF3IP3, CSGALNACT1, SALL1, ITGAM, ARHGAP21, SARAF, PJA2, TBXAS1, IGSF6, TRIM44, KTN1, KCTD7, TACC1, SPINT2, TNFRSF1B, SRGAP2, STX7, FCHSD2, ATF6, DNAJB14, P2RY13, TIAM1, LPIN2, TPR, WASHC4, RNF13, PHKB, HACD3, DDX17, SLC8A1, GCC2, PLXDC1, RCSD1, GATM, SAMSN1, TNFRSF13C, LHFPL2, ANKRD44, CEP350, BRD10, ITSN2, TM9SF2, ROCK2, ENTPD1, FGL2, PIK3R1, TMEM273, LTC4S, FCGRT, CCDC50, ELMO1, BTAF1, SERINC1, C3, LPCAT2, JKAMP, MAP3K5, UFL1, RBM6, CDC50A, LUZP1, TAL1, SLC7A8, AGR2, PLXDC2, EPB41L2, SLC15A2, CD2AP, CSF2RA, CREBZF, YTHDC2, VSIR, OS9, MPEG1, BCAP31, LDLRAD4, CEP170, RNPC3, P2RY12, RERE, ADA2, ABCG2, CREG1, XBP1, ZSWIM6, SRSF5, CYTH4, STING1, TP53INP1, MRC1, GIMAP4, CD84, ST8SIA4, RB1, ITPR2, DOCK10, TMEM59, SEC11C, SSBP2, PPIB, FRMD4A, SPECC1, MPHOSPH8, SDCCAG8, UBL3, CCDC47, N4BP2L2, ADAM10, CECR2, ZDHHC14, SMAP2, IFI16, SON, SRRM2, YTHDC1, IGSF10, EPM2AIP1, CTNND1, SHTN1, MED13L, FUS, CSF1R, ZNF91, ADCY7, C1QC, NUDT3, DEPTOR, KIF20B, USP33, APPL1, MERTK, ZRANB2, ZMAT1, TECR, ZNF207, PABPN1, TBC1D22A, GOLGA8A, NAIP, TM9SF3, LAPTM5, PTPN14, SMYD3, ACY3, ITM2B, MEF2C, ZNF106, VSIG4, ATP8B4, S100Z, CREB3L2, CLTC, CALR, OFD1, RBM19, IKZF1, GSTM2, KCNQ3, OGA, ALOX5AP, ZNF644, GTF2I, ZFP36L2, NDRG2, TRIP11, MILR1, GIMAP7, TMX1, MRC2, PRPF38B, SNX18, RAC1, PPP6R2, IFNGR1, DOCK8, DNAJC3, LYVE1, FGD2, TET2, KMT2E, SHPRH, TNFRSF1A, MTMR4, PSAP, BROX, KMT2C, FYB1, PHIP, BCLAF1, SRSF11, BPTF, MEF2A, RUBCNL, HMGB1, SMC1A, PHF3, CCDC88A, IL3RA, SNX13, PHF14, TNFRSF21, CDK12, HSD17B12, LONP2

Column: ALZ-21-e14504-s003.xlsx-Microglia_signatures-Unnamed_14
Genes (502): OST4, SGK1, BRI3, CEBPD, NFKBIZ, RPL22, BCL2A1, RPL28, TNFAIP2, MTHFD2, ARID5B, ICAM1, SRGN, TFRC, ACSL1, KLF6, HSPE1, TIFA, NFKB1, HSPB1, GSTO1, HLA-DRB1, RPL26, RPL13A, CCL3L3, IFI30, TMSB10, BTG2, GTF3A, RPLP1, RPL27A, PABPC1, CCL3, SQOR, EMP3, PRELID1, RPL10, RPS19, RPS26, COPS9, CD9, STAT1, APOC1, RPL32, CD40, HLA-DQA1, NDUFB2, BID, EEF1D, RPL19, RPS2, RPL36A, EEF1B2, FOSB, IFIT2, IER3, IFI44, TMEM176B, CTSH, XAF1, CCL4, TBCA, IRF1, SRM, CLEC7A, RPS11, LGALS1, RGS2, LITAF, ISG15, GUK1, IER5L, GCH1, CFL1, MCTP1, TOMM7, CHI3L2, UQCRB, RPL18, PTPN2, RPL23A, RHEB, EIF3K, IFIT1, MYO1E, PPP1R10, RPL17, UBC, SQSTM1, COX5A, TMA7, RPS21, MCL1, SRI, RAN, NOP53, PNRC1, FABP5, CD83, PSTPIP2, SLC11A1, DNAJB1, HPSE, CHCHD10, FTL, CD48, PTMS, RPL4, ID2, RPS8, TNFAIP6, HLA-A, PDGFA, SH3BGRL, OTUD1, RPL12, EIF3G, SOCS6, DYNLT1, ACTG1, PTGER4, PADI2, CIMAP1B, SCPEP1, SOD2, ATOX1, HLA-DMA, EIF1, PLEK, MS4A7, NFKBIA, RPL24, LDHB, SLC31A2, DUSP1, UQCRH, IL1RN, HNRNPA1, NSA2, RGS16, LPL, RPS4X, CD58, EGR1, RPL9, PPA1, SMS, PPP1R15A, ARLN, OAS3, SMDT1, EIF2AK2, EBI3, EIF3F, GLDN, CCNL1, RPS28, CD163, LDHA, TSPO, DHRS7, SEC61G, RPL36AL, S100A8, SPP1, YBX1, CD74, LIMK2, GPX4, VEGFB, H3-3B, RPS27, UBA52, TNFAIP3, NAGK, HSPA1A, LAP3, RPL3, HLA-F, LMO2, S100A9, RPL38, CHI3L1, B2M, PPP1R14B, RPL36, FFAR2, BTG1, MZT2B, FPR1, APOC2, NIBAN1, HLA-B, CCL2, MX1, OLR1, CCL4L2, PIM3, COXFA4L3, CD14, CAPG, TMSB4X, DAPP1, MIF, SMCO4, TNFSF13B, PFN1, EIF3L, RPS14, NR4A1, GNG5, TYMP, RPS5, NPM1, COX7A2L, CFD, MAFB, RPL37A, IER5, PPM1G, GAPDH, CD36, CALM1, MPP1, HLA-DPB1, SNRPD1, IFIH1, CEBPB, PHPT1, DBI, BTF3, HLA-DMB, CYCS, MX2, HLA-C, RPL5, HIF1A, ACER3, RPL34, EDN1, RPL18A, HSPA1B, GPNMB, RPL7A, SLC25A5, RACK1, HINT1, OSM, UXT, RPL10A, OAS2, RPL11, SERF2, SLC2A3, COX7B, JUND, HLA-DRB5, TPI1, HSD17B14, PRDX1, COX8A, LGALS3, SLC1A3, CD44, RPL6, CTSL, SNRPG, PLIN2, CCL3L1, EEF2, ELOC, RHOB, CTSD, PFDN5, RPS10, RSAD2, RPL41, IL4I1, DUSP2, RPS23, HAMP, VIM, IFI44L, RPS29, COX4I1, RAMP1, TAP1, COX6A1, TIMP1, RPL15, HSP90AB1, CHIT1, RPS25, ATP5MC2, RPSA, C19orf53, GABARAPL1, PDPN, TLR2, RELB, RPS3A, NME1, RPL31, RPL37, RPLP0, RPL39, GYPC, PMAIP1, IL1B, EIF3E, KCNJ2, NDUFS5, HLA-DQB1, LGALS9, EIF4A1, IRF7, CXCL8, VMP1, SLC25A6, RPL27, COX6B1, FXYD5, ATP5MG, SCIN, RPL35A, CDKN1A, RPS13, HSP90AA1, PPIA, TPT1, TNF, C12orf57, POLR2L, PHACTR1, RPS15A, DDIT3, NCF1, IFIT3, ZFP36, PRMT1, RPL23, HMOX1, DDIT4, CLIC1, IFI27, ZFP36L1, RPLP2, SP110, KLF2, SH3BGRL3, BCL6, RAB13, COMMD6, NFKBID, COX6C, RTTN, PLAAT3, GRAMD1A, DYNLL1, CLIC4, NAMPT, LIMD2, RPS27A, SERP1, RPS16, HERC5, SLC2A6, TXN, LY6E, POU2F2, RPL29, ATP5MK, YBX3, G0S2, CXCR4, FAM107B, RPL7, PLK3, RPS7, RPS6, PLSCR1, ANKRD22, IFITM3, CCL8, CD37, ATP6V1F, FAU, RPL8, SNRPD2, BST2, CCNI, IER2, CPM, EGR3, PSMB8, LGMN, RPL35, JUNB, UBL5, ATP5ME, ROMO1, RPS15, IFRD1, RASGEF1B, RNF144B, UBE2J1, RPL21, SLAMF7, BAZ1A, MYL6, SAMD9L, NDUFB1, DDX21, TSC22D3, PSME2, EIF3H, PSME1, NDUFA1, TRIR, RPS4Y1, SNRPF, PTP4A1, TAF10, RWDD1, FOS, ATF5, NACA, RPL22L1, DNAJA1, RPL30, IFITM2, NR4A2, ALCAM, S100A4, RPS18, C3AR1, GPSM3, PSMB9, GPX1, GPR84, COX7A2, HIGD2A, NOP10, ASAH1, EIF5A, CITED4, CH25H, RASSF4, TNIP3, MS4A6A, FTH1, GADD45B, CXCL10, CSTB, RPS9, EPSTI1, EEF1A1, HLA-DPA1, LIPA, RPS12, PLA2G7, CD69, RGS1, RPS24, SDCBP, RGCC, ITGAX, S100A11, RNASE1, RBX1, JUN, IL1A, STX4, HES1, ALAS1, ATP5F1E, UBE2L6, S100A13, ACTB, RPL13, NFKB2, ALKBH7, IFI6, PLAUR, PDCD5, BBLN, RPS3, COX7C, RND3, CCL4L1, HLA-DRA, COX17, HERPUD1, NAP1L1, TNFSF15, UCP2, EGR2, RPL14, RPS20, MT2A, MT-ND3, MRPL14
